Paper: PMC13809160
Gene lists read by software from the paper's tables and supplementary files (Rummagene). Names were converted to human gene symbols, whatever the organism studied; row order is not kept.

Column: 41467_2026_78760_MOESM3_ESM.xlsx-motifbreak_r-geneSymbol
Genes (395): AHR ARNT ASCL1 ASCL2 ATF2 ATF3 ATF4 ATF6 ATF6B ATF7 ATOH1 ATOH8 BACH1 BACH2 BATF3 BCL6 BMAL1 CEBPA CEBPB CEBPD CEBPE CEBPG CENPB CLOCK CREB1 CREB3 CREB5 CRX CSTA CTCF CTCFL CUX1 CUX2 DBP DDIT3 DLX2 DLX3 DLX4 DLX5 DLX6 DMBX1 DMRT1 DPRX E2F2 E2F6 E2F7 E2F8 E4F1 EBF1 EBF2 EGR1 EGR2 EGR3 EHF ELF1 ELF2 ELF3 ELF4 ELF5 ELK1 ELK3 ELK4 EOMES EPAS1 ERF ERG ESR1 ESRRA ESRRB ESRRG ETS1 ETS2 ETV1 ETV2 ETV3 ETV4 ETV5 ETV6 ETV7 EVX2 FEV FEZF1 FIGLA FLI1 FOS FOSB FOSL1 FOSL2 FOXA1 FOXA2 FOXA3 FOXB1 FOXC1 FOXC2 FOXD2 FOXE1 FOXF1 FOXG1 FOXH1 FOXI1 FOXJ2 FOXJ3 FOXK1 FOXK2 FOXL1 FOXL2 FOXM1 FOXO1 FOXO3 FOXO6 FOXP1 FOXP2 GABPA GATA3 GATA5 GBX2 GCM2 GFI1 GFI1B GLI1 GLI2 GLI3 GLIS1 GLIS2 GLIS3 GRHL1 GRHL2 GSC GSC2 HES1 HES2 HES5 HES7 HESX1 HEY1 HEY2 HIC1 HIF1A HINFP HLF HMX1 HMX2 HNF1B HNF4A HNF4G HOMEZ HSF1 HSF2 HSF4 HSF5 HSFY1 IRF1 IRF2 IRF3 IRF4 IRF6 IRF8 IRF9 IRX1 IRX2 IRX5 JUN JUNB JUND KLF10 KLF11 KLF12 KLF13 KLF16 KLF17 KLF2 KLF3 KLF4 KLF5 KLF7 KLF8 KLF9 KMT2B LBX2 LEF1 LHX6 LHX8 LYL1 MAFA MAFG MAX MBNL2 MEF2A MEF2D MEIS2 MEIS3 MESP1 MESP2 MNT MNX1 MSGN1 MSX1 MSX2 MTF1 MXI1 MYB MYC MYCN MYF5 MYF6 MYNN MYOD1 MYOG MYT1L MZF1 NEUROG2 NFAT5 NFE2 NFIA NFIB NFIC NFIL3 NFIX NFKB1 NFKB2 NFYA NFYB NFYC NHLH2 NPAS3 NPAS4 NR1D1 NR1D2 NR1H2 NR1I2 NR2C1 NR2C2 NR2E1 NR2F6 NR3C1 NR3C2 NR4A1 NR4A2 NR5A2 NRF1 NRL OLIG1 OLIG2 OLIG3 ONECUT1 OSR1 OTX1 OTX2 OVOL1 OVOL2 PAX4 PAX5 PAX6 PAX8 PDX1 PITX1 PITX2 PITX3 PRDM1 PRDM4 PRDM5 PRDM6 PRDM9 PROP1 PTF1A RARA RARB RARG RBPJ RELB REST RFX1 RFX2 RFX3 RFX4 RFX5 RFX6 RFX7 RORA RORB RORC RUNX1 RUNX2 RUNX3 RXRA RXRB SCRT1 SCRT2 SIX1 SIX2 SIX3 SIX4 SIX6 SKOR2 SMAD3 SMAD4 SMAD5 SNAI1 SNAI2 SNAI3 SOX1 SOX10 SOX12 SOX17 SOX18 SOX2 SOX3 SOX30 SOX5 SOX7 SP2 SP3 SP7 SP8 SP9 SPDEF SPI1 SPIB STAT1 STAT2 STAT3 STAT4 TBR1 TBX1 TBX15 TBX18 TBX19 TBX2 TBX20 TBX21 TBX3 TBX4 TBX5 TBX6 TCF12 TCF21 TCF4 TEAD1 TEAD2 TEAD3 TEAD4 TEF TFAP2E TFAP4 TFCP2 TFE3 TFEB TFEC TGIF1 TGIF2 TP53 TP73 TRPS1 USF1 USF2 VDR VEZF1 VSX2 WT1 XBP1 ZBED1 ZBED5 ZBTB2 ZBTB48 ZBTB6 ZEB1 ZEB2 ZFP14 ZFP3 ZFP41 ZFP42 ZFP57 ZFP90 ZFX ZIC1 ZIC2 ZIC3 ZIC5 ZIM3 ZNF10 ZNF12 ZNF146 ZNF16 ZNF18 ZNF26 ZNF28 ZNF32 ZNF34 ZNF44 ZNF74 ZNF76 ZNF8 ZNF81 ZNF85 ZNF90

Column: 41467_2026_78760_MOESM6_ESM.xlsx-Figure1e-Motif
Genes (32): ATF3 ATF4 ATF7 CDX1 CRX ELF3 ELF4 FLI1 KLF10 KLF11 KLF3 KLF4 KLF7 KLF9 MEF2A MEF2B MEF2C MEF2D OTX1 OTX2 PITX1 PITX2 PITX3 RXRA SIX1 SIX2 SIX4 SP1 SP2 SP3 SP4 SP5

Column: 41467_2026_78760_MOESM6_ESM.xlsx-Figure3d-Motif
Genes (44): ATOH8 BMAL1 CUX2 DLX1 EOMES ESR1 ESR2 FIGLA FOSB FOXB1 FOXE1 LHX5 LHX8 LMX1A MITF MZF1 NR3C1 NR3C2 NR4A2 ONECUT1 PAX1 PAX5 PAX6 PAX8 PPARG PRDM6 RAX RAX2 REL RXRA SHOX SHOX2 SPIB TBR1 TBX1 TBX20 TBX21 TFEC USF2 ZBED5 ZNF146 ZNF23 ZNF81 ZNF90

Column: 41467_2026_78760_MOESM6_ESM.xlsx-Figure4f-Motif
Genes (25): ASCL1 ASCL2 ATF6 DBP HMGA1 JUN KLF1 KLF11 KLF12 KLF3 KLF6 KLF7 MEF2A MEF2B MEF2C MEF2D MYOG SIX1 SIX4 SNAI2 SP1 SP2 SP3 SP4 SP5
